Gene lists read by software from the paper's tables and supplementary files (Rummagene). Names were converted to human gene symbols, whatever the organism studied; row order is not kept.

Genes (256): ABCB5, ABCC2, ACP5, ACTA2, ACVRL1, ADAMTS17, ADCY8, ADGRF4, AGT, ALPK3, ANKRD2, ANO2, ANXA9, APLN, APOL1, APOL3, AQP3, ARHGAP45, ARHGDIB, ARHGEF16, ASAP2, ATOH8, ATOSA, ATP6V0A1, BEST3, BGN, BIRC7, C1QL2, C8G, C9orf40, CAPN6, CARD16, CASP1, CASP10, CCDC102B, CCL3, CCN1, CCN5, CCRL2, CD163, CD163L1, CD22, CDHR4, CDKN1A, CEACAM1, CELF2, CFAP251, CFAP58, CHAT, CLEC19A, CLIC2, COL13A1, CPA4, CPEB3, CPNE7, CRB2, CREBRF, CRISPLD2, CSMD3, CSRP3, CSTF3, CTCFL, CXCL8, CYP4B1, CYRIA, DDAH1, DENND3, DES, DGKB, DHRS3, DNAH10, DNAH11, DNAH3, DNAH5, DOCK2, DOCK3, DTNA, ELAPOR1, ENPP5, EPDR1, EPHA10, EPM2A, F5, FAABTP, FAS, FAXDC2, FBXO8, FOLR1, FOXA3, GALNT5, GDF15, GFAP, GNGT1, GPER1, GPR137B, GPR19, GRIN2D, GULP1, H1-4, HLA-DMA, HMOX1, HNF4A, HTN3, HTR3A, IFIT3, IGFN1, IL1RAPL1, IL2RG, INKA1, INPP5D, ITGB2, IVL, KATNBL1, KBTBD8, KCNA1, KCNB1, KCNH4, KCNK3, KCTD19, KISS1, KLHDC7A, KLHL30, KRT79, KY, LAMP3, LAPTM5, LAT2, LIPH, LLGL2, LMO1, LONRF2, LRP11, LRRC32, MAFF, MAGI2, MAMDC2, MAP7D2, MARCO, MAT1A, MGLL, MICAL2, MLC1, MOB3B, MPZ, MXD1, MYCT1, MYH15, MYL10, MYO7B, MYOZ2, NCEH1, NECAB1, NEK10, NEURL1, NID1, NPPB, NTN4, NUAK2, OLFML1, PADI3, PAG1, PAGE1, PCBP3, PCDHGA4, PCDHGB2, PDE3A, PEAR1, PHACTR3, PIK3IP1, PKD1L2, PLAC8, PLB1, PLEKHA6, PLSCR4, PPP1R1A, PPP1R1C, PRUNE2, PSAPL1, PSG5, PTPN7, PTPRR, PTX3, RAET1E, RAPGEF3, RDH12, RENBP, RFPL4A, RFPL4AL1, RGS5, RHPN2, RIC3, RNASE7, ROBO4, RUNDC3A, SAA1, SBK3, SCML1, SCML2, SEMA3G, SERPINB5, SERPINE1, SGSH, SH2D2A, SLC15A3, SLC16A6, SLC16A7, SLC18A3, SLC22A31, SLC26A11, SLC4A4, SLCO2B1, SLFN12L, SNCG, SNX12, SORL1, SOST, SPNS2, SULT1A2, SYNE1, SYNM, TAPBPL, TBC1D10C, TCEAL7, TCHH, TCP11, TFEC, TFPI, TGFBR3, TGM1, TGM4, TMC8, TMEM139, TMEM40, TMEM71, TMPRSS3, TMPRSS5, TNFRSF14, TOGARAM2, TPK1, TPRX2, TRIM29, TRIM58, TRIML2, TRPV2, TRPV3, TSPAN2, TUBA4A, TXLNB, UBA7, VEPH1, VGLL3, VXN, WEE1, XK, ZNF280A, ZP3
Column: elife-86669-supp4.xlsx-up_in_siADNP-DE_genes_up-regulated_in_siADNP_compared_to_siNT_with_adjP_0_01_and_FC_2
Caption: Depletion of either factor alone gave roughly equivalent numbers of up and downregulated genes (**Supplementary file 4**)  RNAseq analysis of gene expression changes following ADNP, ZMYM2 and TRIM28 depletion

Genes (257): ABCB5, ABCC2, ACP5, ACTA2, ACVRL1, ADAMTS17, ADCY8, ADGRF4, AGT, ALPK3, ANKRD2, ANO2, ANXA9, APLN, APOL1, APOL3, AQP3, ARHGAP45, ARHGDIB, ARHGEF16, ASAP2, ATOH8, ATOSA, ATP6V0A1, BEST3, BGN, BIRC7, C1QL2, C4orf54, C8G, C9orf40, CAPN6, CARD16, CASP1, CASP10, CCDC102B, CCN1, CCN5, CCRL2, CD163, CD163L1, CD22, CDHR4, CDKN1A, CEACAM1, CELF2, CEP295NL, CFAP251, CFAP58, CHAT, CLEC19A, CLIC2, COL13A1, CPA4, CPEB3, CPNE7, CRB2, CREBRF, CRISPLD2, CSMD3, CSRP3, CSTF3, CTCFL, CXCL8, CYP4B1, CYRIA, DDAH1, DENND3, DES, DGKB, DHRS3, DNAH10, DNAH11, DNAH3, DNAH5, DOCK2, DOCK3, DTNA, ELAPOR1, ENPP5, EPDR1, EPHA10, EPM2A, F5, FAABTP, FAS, FAXDC2, FBXO8, FOLR1, FOXA3, GALNT5, GDF15, GFAP, GNGT1, GPER1, GPR137B, GPR19, GRIN2D, GULP1, H1-4, HLA-DMA, HMOX1, HNF4A, HTN3, HTR3A, IFIT3, IGFN1, IL1RAPL1, IL2RG, INKA1, INPP5D, ITGB2, IVL, KATNBL1, KBTBD8, KCNA1, KCNB1, KCNH4, KCNK3, KCTD19, KISS1, KLHDC7A, KLHL30, KRT79, KY, LAMP3, LAPTM5, LAT2, LIPH, LLGL2, LMO1, LONRF2, LRP11, LRRC32, MAFF, MAGI2, MAMDC2, MAP7D2, MARCO, MAT1A, MGLL, MLC1, MOB3B, MPZ, MXD1, MYCT1, MYH15, MYL10, MYO7B, MYOZ2, NCEH1, NECAB1, NEK10, NEURL1, NID1, NPPB, NTN4, NUAK2, OLFML1, PADI3, PAG1, PAGE1, PCBP3, PCDHGA4, PCDHGB2, PDE3A, PEAR1, PHACTR3, PIK3IP1, PKD1L2, PLAC8, PLB1, PLEKHA6, PLSCR4, PPP1R1A, PPP1R1C, PRUNE2, PSAPL1, PSG5, PTPN7, PTPRR, PTX3, RAET1E, RAPGEF3, RDH12, RENBP, RFPL4A, RFPL4AL1, RGS5, RHPN2, RIC3, RNASE7, ROBO4, RUNDC3A, SAA1, SBK3, SCML1, SCML2, SEMA3G, SERPINB5, SERPINE1, SGSH, SH2D2A, SLC15A3, SLC16A6, SLC16A7, SLC18A3, SLC22A31, SLC26A11, SLC4A4, SLCO2B1, SLFN12L, SNCG, SNX12, SORL1, SOST, SPNS2, STYXL2, SULT1A2, SYNE1, SYNM, TAPBPL, TBC1D10C, TCEAL7, TCHH, TCP11, TFEC, TFPI, TGFBR3, TGM1, TGM4, TMC8, TMEM139, TMEM40, TMEM71, TMPRSS3, TMPRSS5, TNFRSF14, TOGARAM2, TPK1, TPRX2, TRIM29, TRIM58, TRIML2, TRPV2, TRPV3, TSPAN2, TUBA4A, TXLNB, UBA7, VEPH1, VGLL3, VXN, WEE1, XK, ZNF280A, ZP3
Column: elife-86669-supp4.xlsx-up_in_siADNP-Unnamed_1

Genes (295): ABCC8, ACAN, ACVR1B, ADGRL3, ADNP, AFF2, ALOX5AP, ANKRD13C, ANKRD24, ANKRD27, AOC3, ARHGDIA, ARHGEF6, ARL4C, ARNT2, ATP2A3, ATP7B, B3GALT6, B3GAT1, B3GNT5, B4GALNT4, BAIAP3, BEAN1, BPIFB4, BTBD2, C11orf96, C1R, CA8, CACNA2D2, CACNB2, CAPSL, CCDC80, CCDC85A, CCL26, CCM2L, CCN4, CD207, CDH11, CDK15, CDON, CEP41, CHRD, CHRDL1, CKAP4, CKAP5, CLMP, CNTN1, COL14A1, COLEC12, COMTD1, CORO1A, CPAMD8, CRELD2, CRLF1, CSGALNACT1, CTLA4, CTSV, CUX2, CYP4F22, CYS1, DBNDD1, DCBLD1, DCBLD2, DEPTOR, DHDH, DHTKD1, DPYSL3, DYNC1I1, EDNRA, EFNB3, ELFN1, ENC1, ENHO, EPHA3, EPHA6, F13A1, F2RL1, FAAP100, FAHD2B, FAM131B, FAM219A, FAM78B, FAT3, FGD5, FHOD3, FMN1, FMNL2, FOLH1, FOXF1, FREM2, FRMPD4, FST, FXYD6, FZD8, GABRA5, GABRB2, GALNT15, GALNT17, GASK1A, GASK1B, GLS, GLT1D1, GNAZ, GNG7, GPM6B, GPR161, GPRC5B, HAS2, HERC3, HHIP, HIP1, HK1, HOXC11, HSD17B3, HTR2A, ICA1L, IFI44L, IFRD2, IGFBP4, IGFBP5, IGLON5, IGSF3, IL7R, IRX3, IRX4, ITGA11, JCAD, KANK4, KCNJ4, KCNJ8, KCNK1, KCNK10, KCTD12, KHDRBS3, KHK, KLHL14, KRT16, KRT81, LATS2, LEMD1, LRMDA, LRRN1, LSAMP, LSM14A, LYPD6, MAEA, MAPK8IP1, MATN3, MDGA1, MFSD2A, MGAT3, MKX, MN1, MYCBP, MYCL, MYL6, MYOCD, NCBP2, NDUFS3, NELL1, NGFR, NKD1, NLGN4X, NOS1, NPB, NR3C2, NRAS, NRGN, NRP1, NRTN, NTN1, NTRK2, NTRK3, OASL, OLFML2A, OLFML2B, ONECUT3, OSBPL1A, PANX2, PARL, PCDHB10, PCDHB11, PCDHB12, PCDHB14, PCDHB6, PCDHB7, PEF1, PELI1, PID1, PIGH, PKDCC, PLEKHG1, PLXNA4, PMP22, PPP1R8, PRELID3B, PRICKLE1, PRND, PRPF40B, PRR16, PRRX1, PRSS33, PRSS35, PTGER2, PTGIS, RAI2, RAPGEF5, RASGRP3, RASL11B, RASSF2, RBP4, RCAN2, REEP2, RGMA, RGS14, RGS2, RHBDD2, RIDA, RNF150, RNF217, RORB, RPS6KA2, RUNX1, SBK1, SCARF2, SCN3A, SEMA3A, SEMA3D, SEMA4G, SEMA6A, SEMA6B, SERPINF1, SFRP1, SGK1, SLC14A1, SLC16A14, SLC16A2, SLC1A3, SLC25A48, SLC2A12, SLC39A12, SLC45A3, SLC45A4, SLITRK6, SOBP, SORBS2, SOSTDC1, SPRY4, SPSB4, SSTR2, ST8SIA2, STUB1, STYK1, SULF1, SYT3, TAFA5, TAL1, TBX15, TBX3, TCEA1, TCF3, TGFB1I1, THBS1, THBS4, THPO, TMEM184B, TMEM200A, TMEM203, TNFAIP6, TOX, TRIB2, TSPAN13, UNC5C, UNC5D, URM1, USH1G, USP46, VEGFC, VGLL2, VOPP1, VPS37B, WBP1L, WBP2NL, WDR31, WNT11, WNT3A, ZDHHC22, ZNF117, ZNF135, ZNF385A, ZNF385B, ZNF423, ZNF503, ZNF585B, ZNF703
Column: elife-86669-supp4.xlsx-down_in_siADNP-DE_genes_down-regulated_in_siADNP_compared_to_siNT_with_adjP_0_01_and_FC_-2

Genes (295): ABCC8, ACAN, ACVR1B, ADGRL3, ADNP, AFF2, ALOX5AP, ANKRD13C, ANKRD24, ANKRD27, AOC3, ARHGDIA, ARHGEF6, ARL4C, ARNT2, ATP2A3, ATP7B, B3GALT6, B3GAT1, B3GNT5, B4GALNT4, BAIAP3, BEAN1, BPIFB4, BTBD2, C11orf96, C1R, CA8, CACNA2D2, CACNB2, CAPSL, CCDC80, CCDC85A, CCL26, CCM2L, CCN4, CD207, CDH11, CDK15, CDON, CEP41, CHRD, CHRDL1, CKAP4, CKAP5, CLMP, CNTN1, COL14A1, COLEC12, COMTD1, CORO1A, CPAMD8, CRELD2, CRLF1, CSGALNACT1, CTLA4, CTSV, CUX2, CYP4F22, CYS1, DBNDD1, DCBLD1, DCBLD2, DEPTOR, DHDH, DHTKD1, DPYSL3, DYNC1I1, EDNRA, EFNB3, ELFN1, ENC1, ENHO, EPHA3, EPHA6, F13A1, F2RL1, FAAP100, FAHD2B, FAM131B, FAM219A, FAM78B, FAT3, FGD5, FHOD3, FMN1, FMNL2, FOLH1, FOXF1, FREM2, FRMPD4, FST, FXYD6, FZD8, GABRA5, GABRB2, GALNT15, GALNT17, GASK1A, GASK1B, GLS, GLT1D1, GNAZ, GNG7, GPM6B, GPR161, GPRC5B, HAS2, HERC3, HHIP, HIP1, HK1, HOXC11, HSD17B3, HTR2A, ICA1L, IFI44L, IFRD2, IGFBP4, IGFBP5, IGLON5, IGSF3, IL7R, IRX3, IRX4, ITGA11, JCAD, KANK4, KCNJ4, KCNJ8, KCNK1, KCNK10, KCTD12, KHDRBS3, KHK, KLHL14, KRT16, KRT81, LATS2, LEMD1, LRMDA, LRRN1, LSAMP, LSM14A, LYPD6, MAEA, MAPK8IP1, MATN3, MDGA1, MFSD2A, MGAM2, MGAT3, MKX, MN1, MYCBP, MYCL, MYL6, MYOCD, NCBP2, NDUFS3, NELL1, NGFR, NKD1, NLGN4X, NOS1, NPB, NR3C2, NRAS, NRGN, NRP1, NRTN, NTN1, NTRK2, NTRK3, OASL, OLFML2A, OLFML2B, ONECUT3, OSBPL1A, PANX2, PARL, PCDHB10, PCDHB11, PCDHB12, PCDHB14, PCDHB6, PCDHB7, PEF1, PELI1, PID1, PIGH, PKDCC, PLEKHG1, PLXNA4, PMP22, PPP1R8, PRELID3B, PRICKLE1, PRND, PRPF40B, PRR16, PRRX1, PRSS33, PRSS35, PTGER2, PTGIS, RAI2, RAPGEF5, RASGRP3, RASL11B, RASSF2, RBP4, RCAN2, REEP2, RGMA, RGS14, RGS2, RHBDD2, RIDA, RNF150, RNF217, RORB, RPS6KA2, RUNX1, SBK1, SCARF2, SCN3A, SEMA3A, SEMA3D, SEMA4G, SEMA6A, SEMA6B, SERPINF1, SFRP1, SGK1, SLC14A1, SLC16A14, SLC16A2, SLC1A3, SLC25A48, SLC2A12, SLC39A12, SLC45A3, SLC45A4, SLITRK6, SOBP, SORBS2, SOSTDC1, SPRY4, SPSB4, SSTR2, ST8SIA2, STUB1, STYK1, SULF1, SYT3, TAFA5, TAL1, TBX15, TBX3, TCEA1, TCF3, TGFB1I1, THBS1, THBS4, THPO, TMEM184B, TMEM200A, TMEM203, TNFAIP6, TOX, TRIB2, TSPAN13, UNC5C, UNC5D, URM1, USH1G, USP46, VEGFC, VGLL2, VOPP1, VPS37B, WBP1L, WBP2NL, WDR31, WNT11, WNT3A, ZDHHC22, ZNF135, ZNF385A, ZNF385B, ZNF423, ZNF503, ZNF585B, ZNF703
Column: elife-86669-supp4.xlsx-down_in_siADNP-Unnamed_1

Genes (401): ABCC9, ACTA2, ACTL8, ADAM12, ADAMTS1, ADAMTSL4, ADGRE3, ADM2, ADRB2, AEN, AFP, AGT, AJUBA, ALOX5, ALOXE3, ALPK2, AMMECR1, ANKEF1, ANKRD13B, ANKRD52, ANKS1B, ANO2, ANOS1, ANXA8, AOX1, APOL1, APOL6, AREG, ARID3A, ARL14, ARRB2, ARSI, ARVCF, AS3MT, ASAH2B, ASB10, ASNS, ASTN2, ATF3, ATF5, ATOH8, ATP8B1, BATF2, BBC3, BCL2L1, BEST3, BEX1, BLCAP, BNIP3, BPHL, BTG2, C19orf33, C3, CACNA2D3, CARS2, CASP5, CCDC148, CCDC159, CCDC85C, CCIN, CCL4L1, CCN5, CCR10, CCRL2, CD163L1, CD300E, CD33, CD5, CD6, CDA, CDKN1A, CDO1, CELSR3, CENPT, CENPV, CES3, CFAP251, CFAP58, CGB1, CGB2, CGB5, CGB7, CGB8, CHAC1, CHPF, CHST4, CITED2, CKM, CKMT1A, CKMT1B, CLCNKB, CLDN1, CLEC4M, CLIC3, CNN1, CNTNAP1, COL17A1, COL26A1, CPA4, CPEB2, CPLX1, CRAT, CREB3L1, CRIM1, CSF2RA, CSRP3, CSTA, CWH43, CYB561A3, CYP24A1, DCDC2C, DCHS2, DDAH1, DDR2, DGKI, DLK2, DNAJB2, DOCK3, DPF3, DPY19L2, DRAM1, DRC11L, DUS2, DUSP1, DUSP8, DYSF, EBI3, EDA2R, EFNA5, EFR3B, EIF4EBP1, ELAPOR1, EMILIN2, EPAS1, EPB41L3, EPHA1, EPS8L2, ERAP1, ERBIN, ERVMER34-1, F5, FAP, FAS, FCMR, FGF5, FJX1, FLG, FLG2, FLNC, FNDC9, FOLR1, FUT1, GALNT18, GBP3, GDAP1L1, GDF15, GGTLC2, GLP2R, GMFB, GNGT2, GP6, GPER1, GPR137B, GPR87, GRHL3, GSDMA, GSG1, GULP1, HCN4, HEY1, HKDC1, HOXB9, HRNR, HSPB7, HSPG2, HTR3A, HTRA3, ID1, IGFBPL1, IL15RA, IL24, IL31RA, IL32, IL40, INHBE, INKA2, INPP5D, INSYN1, ITPRID1, IVL, JPH2, KATNBL1, KCNB1, KCNC1, KCNH4, KIF17, KRT34, KRT80, KRT81, KRTAP2-1, KRTAP2-2, KRTAP2-3, KRTAP2-4, LAD1, LAMA5, LAMC2, LAMP3, LDLRAD2, LETM2, LIN28B, LMBR1L, LOC102724197, LRRC32, LRRC8B, LRRC8E, LTF, MAB21L4, MANSC1, MAP2K3, MAP3K14, MAP3K7CL, MARCHF3, MARCHF4, MARCO, MB21D2, MCEMP1, MED12L, METAP1D, MFAP4, MISP, MLC1, MMP11, MMP24, MMP24OS, MMP9, MOB3B, MOCOS, MSLN, MTOR, MUC3A, MYC, MYCT1, MYO7B, MYOM3, MYOZ2, NAV2, NCF2, NECTIN4, NEK10, NFKBIA, NID1, NIPAL4, NLRP5, NLRX1, NMRK2, NNAT, NOS3, NPPB, NRG3, ODAPH, OLR1, OR2W3, OR3A2, OR3A3, OSCAR, OTUB1, PAPPA, PAPPA2, PCLO, PDLIM1, PEAR1, PGA5, PGCKA1, PI3, PIK3C2B, PKP3, PLA2G4C, PLAC8, PLAGL1, PLD5, PLEC, PLEKHG4, PLEKHH1, PPM1D, PPM1L, PPP1R1C, PRLR, PROM2, PRR5L, PRSS12, PRSS8, PSAT1, PSG11, PSG3, PSG4, PSG5, PSG7, PSG8, PSG9, PSKH1, PTPRN, PTPRR, PUDP, PYCR1, RAB11FIP5, RBFOX3, RFPL4A, RFPL4AL1, RIBC2, RIPOR2, RMND5A, ROS1, RPGRIP1, SAMD4A, SBK2, SBSN, SCARB1, SCML1, SCN4A, SDC4, SERPINB7, SERPINE1, SESN2, SFMBT2, SFN, SGSH, SH3D19, SH3RF2, SIGLEC14, SIGLEC5, SKAP1, SLAMF7, SLC12A8, SLC18A3, SLC1A4, SLC1A5, SLC22A5, SLC25A12, SLC27A2, SLC2A7, SLC2A8, SLC39A4, SLC46A1, SLC6A9, SLC7A6, SMPDL3B, SP6, SPANXD, SPNS2, SPX, ST6GALNAC4, STMN1, STPG4, STRADB, SUN3, SUSD1, SYNE1, SYNGR2, SYTL3, TAPBP, TAPBPL, TCERG1L, TEX29, TGM1, THBD, TINAGL1, TMC8, TMEM184A, TMEM229B, TMEM239, TMEM70, TMEM71, TNFAIP1, TNFRSF1B, TNFRSF8, TNNT2, TPK1, TRIM10, TRIM14, TRIM29, TRIM31, TRIM58, TRPM2, TRPM6, TTLL10, TUBB2A, TUBB6, TYW1, UBA7, UNC13D, VAV1, VGLL3, VTN, WEE1, WNT7B, WSCD1, WWC1, ZAN, ZG16, ZNF404, ZNF780B
Column: elife-86669-supp4.xlsx-up_in_siZMYM2-DE_genes_up-regulated_in_siZMYM2_compared_to_siNT_with_FDR_0_01_and_FC_2

Genes (396): ABCC9, ACTA2, ACTL8, ADAM12, ADAMTS1, ADAMTSL4, ADGRE3, ADM2, ADRB2, AEN, AFP, AGT, AJUBA, ALOX5, ALOXE3, ALPK2, AMMECR1, ANKEF1, ANKRD13B, ANKRD52, ANKS1B, ANO2, ANOS1, AOX1, APOL1, APOL6, AREG, ARID3A, ARL14, ARRB2, ARSI, ARVCF, AS3MT, ASB10, ASNS, ASTN2, ATF3, ATF5, ATOH8, ATP8B1, BATF2, BBC3, BCL2L1, BEST3, BEX1, BLCAP, BNIP3, BPHL, BTG2, C19orf33, C3, CACNA2D3, CARS2, CASP5, CCDC148, CCDC159, CCDC85C, CCIN, CCN5, CCR10, CCRL2, CD163L1, CD300E, CD33, CD5, CD6, CDA, CDKN1A, CDO1, CELSR3, CENPT, CENPV, CES3, CFAP251, CFAP58, CGB1, CGB2, CGB3, CGB5, CGB7, CGB8, CHAC1, CHPF, CHST4, CITED2, CKM, CKMT1A, CKMT1B, CLCNKB, CLDN1, CLEC4M, CLIC3, CNN1, CNTNAP1, COL17A1, COL26A1, CPA4, CPEB2, CPLX1, CRAT, CREB3L1, CRIM1, CSF2RA, CSRP3, CSTA, CWH43, CYB561A3, CYP24A1, DCDC2C, DCHS2, DDAH1, DDR2, DGKI, DLK2, DNAJB2, DOCK3, DPF3, DPY19L2, DRAM1, DUS2, DUSP1, DUSP8, DYSF, EBI3, EDA2R, EFNA5, EFR3B, EIF4EBP1, ELAPOR1, EMILIN2, EPAS1, EPB41L3, EPHA1, EPS8L2, ERAP1, ERBIN, ERVMER34-1, F5, FAP, FAS, FCMR, FGF5, FJX1, FLG, FLG2, FLNC, FNDC9, FOLR1, FUT1, GALNT18, GBP3, GDAP1L1, GDF15, GGTLC2, GLP2R, GMFB, GNGT2, GP6, GPER1, GPR137B, GPR87, GRHL3, GSDMA, GSG1, GULP1, HCN4, HEY1, HKDC1, HOXB9, HRNR, HSPB7, HSPG2, HTR3A, HTRA3, ID1, IGFBPL1, IL15RA, IL24, IL31RA, IL32, IL40, INHBE, INKA2, INPP5D, INSYN1, ITPRID1, IVL, JPH2, KATNBL1, KCNB1, KCNC1, KCNH4, KIF17, KRT34, KRT80, KRT81, KRTAP2-1, KRTAP2-2, KRTAP2-3, KRTAP2-4, LAD1, LAMA5, LAMC2, LAMP3, LDLRAD2, LETM2, LIN28B, LMBR1L, LRRC32, LRRC8B, LRRC8E, LTF, MAB21L4, MANSC1, MAP2K3, MAP3K14, MAP3K7CL, MARCHF3, MARCHF4, MARCO, MB21D2, MCEMP1, MED12L, METAP1D, MFAP4, MISP, MLC1, MMP11, MMP24, MMP24OS, MMP9, MOB3B, MOCOS, MSLN, MTOR, MUC3A, MYC, MYCT1, MYO7B, MYOM3, MYOZ2, NAV2, NCF2, NECTIN4, NEK10, NFKBIA, NID1, NIPAL4, NLRP5, NLRX1, NMRK2, NNAT, NOS3, NPPB, NRG3, ODAPH, OLR1, OR2W3, OR3A2, OR3A3, OSCAR, OTUB1, PAPPA, PAPPA2, PCLO, PDLIM1, PEAR1, PGA5, PGCKA1, PI3, PIK3C2B, PKP3, PLA2G4C, PLAC8, PLAGL1, PLD5, PLEC, PLEKHG4, PLEKHH1, PPM1D, PPM1L, PPP1R1C, PRLR, PROM2, PRR5L, PRSS12, PRSS8, PSAT1, PSG11, PSG3, PSG4, PSG5, PSG7, PSG8, PSG9, PSKH1, PTPRN, PTPRR, PUDP, PYCR1, RAB11FIP5, RBFOX3, RFPL4A, RFPL4AL1, RIBC2, RIPOR2, RMND5A, ROS1, RPGRIP1, SAMD4A, SBK2, SBSN, SCARB1, SCML1, SCN4A, SDC4, SERPINB7, SERPINE1, SESN2, SFMBT2, SFN, SGSH, SH3D19, SH3RF2, SIGLEC14, SKAP1, SLAMF7, SLC12A8, SLC18A3, SLC1A4, SLC1A5, SLC22A5, SLC25A12, SLC27A2, SLC2A7, SLC2A8, SLC39A4, SLC46A1, SLC6A9, SLC7A6, SMPDL3B, SP6, SPANXD, SPNS2, SPX, ST6GALNAC4, STMN1, STPG4, STRADB, SUN3, SUSD1, SYNE1, SYNGR2, SYTL3, TAPBP, TAPBPL, TCERG1L, TEX29, TGM1, THBD, TINAGL1, TMC8, TMEM184A, TMEM229B, TMEM239, TMEM70, TMEM71, TNFAIP1, TNFRSF1B, TNFRSF8, TNNT2, TPK1, TRIM10, TRIM14, TRIM29, TRIM31, TRIM58, TRPM2, TRPM6, TTLL10, TUBB2A, TUBB6, TYW1, UBA7, UNC13D, VAV1, VGLL3, VTN, WEE1, WNT7B, WSCD1, WWC1, ZAN, ZG16, ZNF404, ZNF780B
Column: elife-86669-supp4.xlsx-up_in_siZMYM2-Unnamed_1

Genes (579): A2M, AARD, AASS, ABCB9, ABCC3, ABCG1, ACBD7, ACSS1, ADAMTS16, ADCY2, ADGRL4, AFF2, AFF3, AGAP2, AGPS, AHNAK, AKR1C3, ALDH1L1, AMN1, ANGPT1, ANO1, AP1S2, APOD, APOL4, ARHGAP18, ARHGAP22, ARHGAP28, ARHGEF3, ARHGEF37, ARHGEF4, ARL4C, ARL5A, ARPP21, ATP13A2, ATP1A4, ATP2B1, ATP6V1G2, BCAP29, BEAN1, BHLHE41, BICC1, BLOC1S4, BMAL1, BMF, BMP7, BPTF, BRIP1, BST1, BTBD3, C11orf96, C1QTNF4, C1RL, C21orf91, C2CD2, C3AR1, C5orf46, C6orf15, CA8, CACNA1A, CACNA1G, CALCRL, CALML4, CAMK2N1, CARNS1, CASP14, CAVIN2, CBARP, CBLN4, CCDC125, CCDC150, CCDC152, CCDC179, CCDC180, CCDC183, CCDC40, CCDC7, CCDC82, CCL2, CCL24, CCR1, CD200, CD34, CD82, CD96, CDH11, CDH23, CDK15, CENPF, CENPVL1, CENPVL2, CENPVL3, CEP112, CEP57, CFH, CHD1, CHD5, CHI3L1, CHIC1, CLCN2, CLIP2, CMA1, CMKLR1, CNIH3, CNOT10, CNTN1, CNTRL, COL11A1, COL14A1, COL22A1, COL2A1, COL5A2, COL6A3, COL8A1, COL9A2, COLEC12, COMMD6, CORO1A, CPEB4, CPED1, CRACD, CRACDL, CRHR1, CRYBA4, CRYBB1, CSF2RB, CSGALNACT1, CTLA4, CTSG, CX3CL1, CXCL14, CXXC5, CYP39A1, CYS1, DCC, DGKB, DHFR2, DIP2C, DIRAS3, DMBT1, DNAH9, DNHD1, DNMT3L, DOK5, DOK7, DPY19L1, DPYSL3, DPYSL5, DRAXIN, DRD1, DUSP15, DUSP2, DYNC1I1, DYRK4, EBF1, EFCC1, EGR2, ELMOD1, EML5, EMP1, ENC1, ENDOD1, EPHB3, EPHB6, ERG, ESRRG, ETFA, ETV1, F13A1, F2RL2, FABP7, FAM131B, FAM135B, FAM8A1, FBXO32, FGD3, FGFR4, FMN1, FMNL1, FMNL2, FN1, FOLH1, FOS, FOXS1, FRA10AC1, FRMD4B, FXYD6, FXYD6-FXYD2, GABRR1, GALNT15, GASK1A, GASK1B, GCC2, GCK, GCNT1, GDF11, GJA1, GJA5, GLRB, GLRX, GLS, GLT8D2, GMPR, GNG2, GOLGA6A, GOLGA8M, GPA33, GPCPD1, GPM6B, GPR137C, GPR55, GRAMD1C, GSN, GTPBP1, GTPBP4, GYPB, GZMB, GZMH, H1-2, H2AC18, H2AC19, H2AC20, HACD3, HAP1, HAPLN1, HAPLN2, HAS2, HAVCR2, HEPH, HERC3, HEXB, HEXIM2, HHIP, HIBCH, HINT3, HMGCS2, HMGN5, HOOK3, HOXA3, HR, HSPA2, HTN1, HTRA1, IFI44L, IFIT1, IFT80, IGFBP2, IGFBP5, IGFL2, IGFL4, IGSF10, IGSF11, IL17D, IL17RD, INSIG2, INTS8, IREB2, IRF2BPL, ISLR, ITGA11, ITGA7, ITGA8, ITGB1, ITGB3, ITGB8, ITPKA, JAKMIP2, JAM2, JAZF1, JSRP1, JUP, KANK4, KCNA1, KCNK10, KHDRBS3, KIAA1210, KIF5C, KLHL2, KLHL8, KLRC4-KLRK1, KLRK1, KRT14, KRT16, KRT17, KTN1, LAMA3, LAMA4, LAMB1, LAT, LCA5, LDAH, LEF1, LEFTY1, LEMD1, LIMCH1, LMAN1L, LMCD1, LMO3, LPL, LRIG1, LRIG3, LSAMP, LTA, MAF, MAG, MAML2, MAOB, MAP2, MAP2K6, MAPK6, MBNL3, MBOAT2, MCTP2, MDGA1, MEF2A, MEF2C, MFSD2A, MGP, MIA, MICU2, MMP13, MMP7, MOB4, MOK, MORN1, MS4A15, MUC15, MYCN, MYL10, MYLK2, MYO15A, MYO1F, MYOCD, NCAM1, NELL1, NES, NFATC2, NKD1, NLGN4X, NOTCH3, NOTCH4, NPAS2, NPFFR1, NPTX2, NR2F1, NR3C2, NR4A1, NR4A2, NRP1, NTRK2, NTRK3, NUF2, OASL, OLFM4, OLFML2B, OPRK1, ORC4, OSBPL10, OSBPL5, OTOP3, P3H2, PARM1, PCDH1, PCDHB14, PDE4B, PDE4D, PDGFB, PDGFD, PDGFRA, PDK4, PECR, PELI1, PHEX, PHLDA1, PI15, PICALM, PID1, PIPOX, PJA2, PKDCC, PKN2, PLA2G7, PLCB1, PLCH1, PLEKHA4, PLEKHB1, PLEKHG1, PLEKHS1, PLK4, PLP1, PLXNA4, PMAIP1, PMP22, PNRC1, PODNL1, POTEE, POTEF, POTEI, PPARGC1A, PPFIA2, PPFIBP1, PPP1R3B, PRAM1, PRB1, PRB2, PRDM1, PRICKLE1, PRKCA, PRKCB, PRND, PRNP, PROX1, PRR16, PRR4, PRSS33, PSPC1, PSTPIP2, PTGR1, PTGS2, PTN, PTP4A3, PTPN5, PTPRE, R3HDML, RAB11FIP4, RAB4A, RASAL1, RASL11B, RASSF4, RBAK, RGCC, RGMA, RGS16, RGS7, RHBDL3, RHOJ, RHOU, RMDN2, RNF152, RNF212, RNF217, RNF43, ROR1, RORB, RPGRIP1L, RPL22L1, RPS6KA2, RPS6KA5, RTN1, RUNX1, S1PR3, SAT1, SCD5, SCN3A, SEC14L2, SELENOP, SEMA3A, SEMA3C, SEMA3E, SEMA3G, SESN3, SGK1, SHISA2, SHROOM2, SIK1, SLC12A7, SLC14A1, SLC25A24, SLC25A48, SLC2A3, SLC38A6, SLC47A2, SLC6A6, SLC7A11, SLC7A8, SLCO2A1, SLIT3, SLITRK3, SLITRK6, SMOC1, SORBS2, SORCS2, SOSTDC1, SOX13, SOX2, SOX5, SOX6, SPINK5, SPOPL, SPP1, SPRY4, SSTR2, ST3GAL1, STC1, STEAP3, STK32A, STON1, STON1-GTF2A1L, STXBP5L, SULF1, SUSD4, SVIL, SYNPO2L, SYT11, SYT12, SYTL2, SYTL4, TAFA5, TBC1D10C, TBC1D3H, TBK1, TBX3, TCF4, TCN1, TESK2, TEX9, TFEB, TGFA, THBS1, THUMPD1, TIPIN, TMEM170B, TMEM200A, TMEM45A, TMEM87B, TMPRSS2, TMT1A, TMT1B, TNF, TNFAIP6, TNFRSF11B, TNFRSF21, TNFSF4, TNNC1, TOX, TPPP3, TPRKB, TRABD2B, TRIB2, TRIM2, TRPC1, TRPS1, TSC22D1, TTC3, TTYH1, TUB, TULP2, TVP23C, UBE2D1, UBE2W, UGP2, UIMC1, UMODL1, UNC5C, VASH2, VCAN, VGLL2, VWA5B2, WDR47, WNT11, WWTR1, XIAP, XKR7, XPO1, ZDHHC11B, ZDHHC20, ZFAND6, ZMYM2, ZMYND10, ZNF277, ZNF365, ZNF439, ZNF564, ZNF608, ZNF618, ZNF678, ZNF680, ZNF69, ZNF711, ZNF860
Column: elife-86669-supp4.xlsx-down_in_siZMYM2-DE_genes_down-regulated_in_siZMYM2_compared_to_siNT_with_FDR_0_01_and_FC_-2

Genes (576): A2M, AARD, AASS, ABCB9, ABCC3, ABCG1, ACBD7, ACSS1, ADAMTS16, ADCY2, ADGRL4, AFF2, AFF3, AGAP2, AGPS, AHNAK, AKR1C3, ALDH1L1, AMN1, ANGPT1, ANO1, AP1S2, APOD, APOL4, ARHGAP18, ARHGAP22, ARHGAP28, ARHGEF3, ARHGEF37, ARHGEF4, ARL4C, ARL5A, ARPP21, ATP13A2, ATP1A4, ATP2B1, ATP6V1G2, BCAP29, BEAN1, BHLHE41, BICC1, BLOC1S4, BMAL1, BMF, BMP7, BPTF, BRIP1, BST1, BTBD3, C11orf96, C1QTNF4, C1RL, C21orf91, C2CD2, C3AR1, C5orf46, C6orf15, CA8, CACNA1A, CACNA1G, CALCRL, CALML4, CAMK2N1, CARNS1, CASP14, CAVIN2, CBARP, CBLN4, CCDC125, CCDC150, CCDC152, CCDC179, CCDC180, CCDC183, CCDC40, CCDC7, CCDC82, CCL2, CCL24, CCR1, CD200, CD34, CD82, CD96, CDH11, CDH23, CDK15, CENPF, CENPVL1, CENPVL3, CEP112, CEP57, CFH, CHD1, CHD5, CHI3L1, CHIC1, CLCN2, CLIP2, CMA1, CMKLR1, CNIH3, CNOT10, CNTN1, CNTRL, COL11A1, COL14A1, COL22A1, COL2A1, COL5A2, COL6A3, COL8A1, COL9A2, COLEC12, COMMD6, CORO1A, CPEB4, CPED1, CRACD, CRACDL, CRHR1, CRYBA4, CRYBB1, CSF2RB, CSGALNACT1, CTLA4, CTSG, CX3CL1, CXCL14, CXXC5, CYP39A1, CYS1, DCC, DGKB, DHFR2, DIP2C, DIRAS3, DMBT1, DNAH9, DNHD1, DNMT3L, DOK5, DOK7, DPY19L1, DPYSL3, DPYSL5, DRAXIN, DRD1, DUSP15, DUSP2, DYNC1I1, DYRK4, EBF1, EFCC1, EGR2, ELMOD1, EML5, EMP1, ENC1, ENDOD1, EPHB3, EPHB6, ERG, ESRRG, ETFA, ETV1, F13A1, F2RL2, FABP7, FAM131B, FAM135B, FAM8A1, FBXO32, FGD3, FGFR4, FMN1, FMNL1, FMNL2, FN1, FOLH1, FOS, FOXS1, FRA10AC1, FRMD4B, FXYD6, FXYD6-FXYD2, GABRR1, GALNT15, GASK1A, GASK1B, GCC2, GCK, GCNT1, GDF11, GJA1, GLRB, GLRX, GLS, GLT8D2, GMPR, GNG2, GOLGA6A, GOLGA8M, GPA33, GPCPD1, GPM6B, GPR137C, GPR55, GRAMD1C, GSN, GTPBP1, GTPBP4, GYPB, GZMB, GZMH, H1-2, H2AC20, H2BC4, HACD3, HAP1, HAPLN1, HAPLN2, HAS2, HAVCR2, HEPH, HERC3, HEXB, HEXIM2, HHIP, HIBCH, HINT3, HMGCS2, HMGN5, HOOK3, HOXA3, HR, HSPA2, HTN1, HTRA1, IFI44L, IFIT1, IFT80, IGFBP2, IGFBP5, IGFL2, IGFL4, IGSF10, IGSF11, IL17D, IL17RD, INSIG2, INTS8, IREB2, IRF2BPL, ISLR, ITGA11, ITGA7, ITGA8, ITGB1, ITGB3, ITGB8, ITPKA, JAKMIP2, JAM2, JAZF1, JSRP1, JUP, KANK4, KCNA1, KCNK10, KHDRBS3, KIAA1210, KIF5C, KLHL2, KLHL8, KLRK1, KRT14, KRT16, KRT17, KTN1, LAMA3, LAMA4, LAMB1, LAT, LCA5, LDAH, LEF1, LEFTY1, LEMD1, LIMCH1, LMAN1L, LMCD1, LMO3, LOC400499, LPL, LRIG1, LRIG3, LSAMP, LTA, MAF, MAG, MAML2, MAOB, MAP2, MAP2K6, MAPK6, MBNL3, MBOAT2, MCTP2, MDGA1, MEF2A, MEF2C, MEIKIN, MFSD2A, MGAM2, MGP, MIA, MICU2, MMP13, MMP7, MOB4, MOK, MORN1, MS4A15, MUC15, MYCN, MYL10, MYLK2, MYO15A, MYO1F, MYOCD, NCAM1, NELL1, NES, NFATC2, NKD1, NLGN4X, NOTCH3, NOTCH4, NPAS2, NPFFR1, NPTX2, NR2F1, NR3C2, NR4A1, NR4A2, NRP1, NTRK2, NTRK3, NUF2, OASL, OLFM4, OLFML2B, OPRK1, ORC4, OSBPL10, OSBPL5, OTOP3, P3H2, PARM1, PCDH1, PCDHB14, PDE4B, PDE4D, PDGFB, PDGFD, PDGFRA, PDK4, PECR, PELI1, PHEX, PHLDA1, PI15, PICALM, PID1, PIPOX, PJA2, PKDCC, PKN2, PLA2G7, PLCB1, PLCH1, PLEKHA4, PLEKHB1, PLEKHG1, PLEKHS1, PLK4, PLP1, PLXNA4, PMAIP1, PMP22, PNRC1, PODNL1, POTEE, POTEF, POTEI, PPARGC1A, PPFIA2, PPFIBP1, PPP1R3B, PRAM1, PRB1, PRB2, PRDM1, PRICKLE1, PRKCA, PRKCB, PRND, PRNP, PROX1, PRR16, PRR4, PRSS33, PSPC1, PSTPIP2, PTGR1, PTGS2, PTN, PTP4A3, PTPN5, PTPRE, R3HDML, RAB11FIP4, RAB4A, RASAL1, RASL11B, RASSF4, RBAK, RGCC, RGMA, RGS16, RGS7, RHBDL3, RHOJ, RHOU, RMDN2, RNF152, RNF212, RNF217, RNF43, ROR1, RORB, RPGRIP1L, RPL22L1, RPS6KA2, RPS6KA5, RTN1, RUNX1, S1PR3, SAT1, SCD5, SCN3A, SEC14L2, SELENOP, SEMA3A, SEMA3C, SEMA3E, SEMA3G, SESN3, SGK1, SHISA2, SHROOM2, SIK1, SLC12A7, SLC14A1, SLC25A24, SLC25A48, SLC2A3, SLC38A6, SLC47A2, SLC6A6, SLC7A11, SLC7A8, SLCO2A1, SLIT3, SLITRK3, SLITRK6, SMOC1, SORBS2, SORCS2, SOSTDC1, SOX13, SOX2, SOX5, SOX6, SPINK5, SPOPL, SPP1, SPRY4, SSTR2, ST3GAL1, STC1, STEAP3, STON1, STON1-GTF2A1L, STXBP5L, SULF1, SUSD4, SVIL, SYNPO2L, SYT11, SYT12, SYTL2, SYTL4, TAFA5, TBC1D10C, TBK1, TBX3, TCF4, TCN1, TESK2, TEX9, TFEB, TGFA, THBS1, THUMPD1, TIPIN, TMEM170B, TMEM200A, TMEM45A, TMEM87B, TMPRSS2, TMT1A, TMT1B, TNF, TNFAIP6, TNFRSF11B, TNFRSF21, TNFSF4, TNNC1, TOX, TPPP3, TPRKB, TRABD2B, TRIB2, TRIM2, TRPC1, TRPS1, TSC22D1, TTC3, TTYH1, TUB, TULP2, TVP23C, UBE2D1, UBE2W, UGP2, UIMC1, UMODL1, UNC5C, VASH2, VCAN, VGLL2, VWA5B2, WDR47, WNT11, WWTR1, XIAP, XKR7, XPO1, ZDHHC11B, ZDHHC20, ZFAND6, ZMYM2, ZMYND10, ZNF277, ZNF365, ZNF439, ZNF564, ZNF608, ZNF618, ZNF678, ZNF680, ZNF69, ZNF711, ZNF860
Column: elife-86669-supp4.xlsx-down_in_siZMYM2-Unnamed_1

Paper: PMC10629813 (part 1 of 3)
